Gene lists read by software from the paper's tables and supplementary files (Rummagene). Names were converted to human gene symbols, whatever the organism studied; row order is not kept.

Genes (13): RIGI PSMB9 IFIT2 IRF1 DDX60 SAMHD1 FBN1 IFIT3 CFHR1 IFIH1 OASL PTHLH OAS1
Column: 13045_2016_372_MOESM1_ESM.docx-1-Gene_Symbol

Genes (200): WDR37 UBA6 S100A9 LTO1 SMURF2 TMEM107 CIMAP1C MN1 INHBA MGP C11orf71 C14orf132 GPR143 TMCC1 KLF9 CBX3 VIM IL33R SIX4 CITED2 COL8A1 GOLT1A ALS2 OGT TMEM156 H2BC5 EPC1 UBXN10 EPB41L5 OASL GPM6B TLR4 TMCC3 CARS2 ZNF597 ATP8A2 ZNF844 SLC16A14 PTHLH SRSF11 TMED4 EBI3 KCNAB1 ANKRD13C DPP7 FHIP2A KLHL28 LEKR1 ANKRD22 FBXL17 OCLN H2AC6 GCNA DYNC2LI1 AGGF1 PPIL6 TLNRD1 HMGA2 EIF4G3 MYL12A PLS1 ZNF26 DCN PLD5 ARL14 VPS8 FBXO4 MYCT1 TIGD1 ZEB2 DLG1 SEMA3A IL15 LUM SLC25A36 TRIM55 CHIC1 CA12 ZNF101 HERC5 ITPRIP FZD10 ITGA2 EDIL3 STC2 CCN2 PCDH7 JUN RIGI FRMD4A RASAL2 HSPA6 BICD1 ARRDC3 MPHOSPH6 TNF PLAT BHLHE41 IFT70A KRT80 PTGS2 GPM6A CYB5D1 MAGI2 STK36 PHC3 ITGB2 CXADR MACC1 RPGR CFAP251 CXCL8 ZNF397 ZNF160 LTBP2 SERTAD4 ZBTB24 CLXN MBNL1 FXYD3 CD69 SHISA2 BTG1 ZMYM2 AADAC APOD ADM MGAM ZC3HAV1 TSC22D1 RPS24 SLC16A6 NFIB AREG NAMPT FOSL2 PHACTR3 NPNT STAT4 SNX24 AHNAK2 ALDH8A1 KITLG IFIT2 FBN2 SHROOM2 FAM43A MDN1 TNFRSF10D PODXL KRT14 RGCC IFIH1 XPNPEP3 TMEM67 PECAM1 ZNF91 TRIO ZNF254 CNOT7 IGFBP3 CCNL1 NEDD9 HSD11B1 MYLIP BCL10 LRRFIP1 BCL2A1 LOX SCAF4 FEM1B PLD1 COBLL1 TLCD4 CRLS1 ST6GALNAC5 SERPINB10 ZNRF3 SMARCE1 CLDN4 C11orf96 ING3 COL1A1 HSD17B2 CYP4V2 CCL5 TRIM4 SLC30A1 PTX3 ALOX5AP PGF SOX9 DDX60 GNAS CSRNP1 BLZF1 PLAU CLEC7A IGFL1 CXCL3
Column: 13045_2016_372_MOESM1_ESM.docx-3-Gene_Symbol

Paper: PMC5219690
